Paper: PMC6371928
Source: Rummagene, which extracts columns of genes from supplementary tables. Genes are given as human symbols even where the study used another organism, and not in the table's order.

Column: cmar-11-1321.nxml--Markers
Caption: sensitivity to chemotherapy, targeted therapy, and ionizing radiation that could potentially guide the therapy (**Table 1**)  Genomic expression and alterations associated with drug resistance in HNSCC studiesTP53EGFRCCND1APNOTCH1METErlotinibDasatinibEPPIK3CAMTAP/MT
Genes (7): CCND1 EGFR MCAT MET NOTCH1 PIK3CA TP53
